Paper: PMC12185745
Gene lists read by software from the paper's tables and supplementary files (Rummagene). Names were converted to human gene symbols, whatever the organism studied; row order is not kept.

Column: 41431_2024_Article_1768.nxml-Table_1-Family_ID; 41431_2024_Article_1768.nxml-Table_2-Unnamed_1
Genes (6): F3 F2 F8 F5 F7 ATP5PF
